Paper: PMC9996439
Gene lists read by software from the paper's tables and supplementary files (Rummagene). Names were converted to human gene symbols, whatever the organism studied; row order is not kept.

Column: mmc2.xlsx-S1_SpliceAI-10k-calc_prediction-Unnamed_16
Caption: SpliceAI predictions were returned for 177 candidate causal SNPs at eight GWAS risk loci (**Table S1**)  Data S1. Tables S1–S3
Genes (12): ATXN2 BCL11A CPVL CYP19A1 EIF2AK4 EVI2A EVI2B GNL2 NF1 SH2B3 SKAP1 SNX11
